Gene lists read by software from the paper's tables and supplementary files (Rummagene). Names were converted to human gene symbols, whatever the organism studied; row order is not kept.

Genes (8): RPL13A CYP11A1 CYP11B1 CYP21A2 CYP17A1 NR5A1 CYP11B2 STAR
Column: 72_EJ24-0687_S1.pdf-1-Gene

Paper: PMC12510785
